Paper: PMC5940770 (part 4 of 49)
Gene lists read by software from the paper's tables and supplementary files (Rummagene). Names were converted to human gene symbols, whatever the organism studied; row order is not kept.

Column: 41598_2018_25357_MOESM4_ESM.xlsx-Pathway_database-Unnamed_8
Caption: we queried the induced DE genes in the MSigDB database32. Nine of the top 1**5**  Supplementary table 5
Genes (1598): ARHGAP10 CLP1 OPRK1 CHMP5 BMP8B NCBP1 APOA2 CLTB ECPAS RAD1 IL13 MSH5 EDN2 CAPZA1 EIF3F GDNF IL21 NADK EEF2 HNRNPA2B1 CLASP1 GRIK5 MAPK8IP2 CCR3 ANK1 IRAG2 CDKL5 DMXL2 AREG AOPEP COX10 RAB3A NPY2R CYP21A2 IGF2R GNG10 PPP1CB CELA3A GRIA2 MYH6 BARD1 ENAH CD8A LPIN1 COL4A2 NEDD8 AKAP11 IL31RA CELSR1 AOC3 PLAAT3 DHX8 HAO1 MARS2 NHERF4 ACIN1 BUB1 ARPC1B ADIPOQ DLD ATP5F1A ADAM28 HACL1 SULT1A4 CALCA CHPT1 ATG3 CCT8 HLA-DPB1 CDC25A DNM1L SLC18A2 BMP6 CYFIP1 GNB4 POLD4 BAG2 ERN1 MED17 CCL16 CPT2 CALCRL LPCAT2 CACNB4 CADM1 ARSH MTRF1 MTMR1 ARAP3 GGT5 NPC2 MTFMT TIMM44 EIF2S3 KIF4A UPK1A CASP2 MFN2 FGFBP1 PTPRG SPAG6 AGER CHRNA7 EIF5A PIK3C3 PPP1R8 SLCO2A1 CMA1 DNM1 TERF2 ALDH1B1 ACTN4 ACTA1 SCN2B OR52A1 CSTF2 EZR SLC17A7 IMPDH1 B3GNT8 CARD11 ATF7IP ASAH2B LAT ADAMTSL4 AK5 ICOSLG CHRM3 ABCF2 IGF1R PPARGC1B MYBPC1 EXOSC2 FGF22 ADH1C KIF11 EIF2AK3 CADPS NCK1 EPRS1 RPE ASAH2 BNIP3L ARHGAP4 ATP5PB DUSP3 ACY1 ELAVL1 PLXND1 IFNA21 KHDRBS1 ITGB1 PSMC6 ARPC2 PPP2CA DPM1 GUCY2F ADCY3 LMAN1 CYP1B1 ERCC6 CDC42 SERPINA4 APEH ALG14 PELI3 BAX CDKN2AIP AQP6 PLA2G4B FOXN1 AVP SLC6A14 BEST1 DBNL BIRC2 ELOVL2 CHUK AOC2 PLA2G12B PRG3 POLE2 APRT PPP2R3A OPN5 CYCS ATP6V0A1 ABI2 CHAF1B PSMA1 F2 CA2 AKR1B1 CLOCK MAPK3 MT3 MTIF3 INTS4 GGPS1 GSPT2 SLC12A7 PRKCG CRK ALDOB CASP9 C1QC CST5 CDC25B ATP6V0D2 FCER1G ANXA1 GALE CTNNA2 CHEK1 AMPD1 CEL PDE3B KIF26A IDH3A CCT6A IKBKG CCNE1 SLC38A2 COPZ1 POP4 ACVR2A DCC IL10RB ALAS1 MDFI CFLAR GTF3C4 FIGLA AFMID MAP2K3 LYST EHHADH RPL12 IDO1 ME3 CHST9 ARHGAP27 CAMK2D KRT3 CD3E ABI3 C5AR1 NEFH CYP7B1 APC EXOSC4 CANT1 MAP3K5 CYTIP SLC13A1 COL4A4 APH1B ATP1A4 CTPS1 AP2A1 OAZ1 ASH1L BCL10 POLR1G RER1 ABCD4 NUP155 JAML OR10A2 DCTN4 GOLIM4 ACOX1 OXA1L AP1G1 FN1 MAN1B1 ADORA3 CD8B F13B FGR MAP3K2 DR1 SLC16A3 MSTO1 ABCG1 MDM2 FOXL2 LDHB FGA FOXH1 CHRM1 LAMP3 SDHB PANK4 APOA1 BRS3 ALDH2 BCO2 NTNG1 MRPL52 CBLC MGAT4A POLR2B CHRNA1 ARID1B GHR LIG1 DARS1 APOF HNRNPK VPS37A KCNB2 CDC123 KCNA2 KIDINS220 OGG1 EXOSC5 OXER1 MRPL51 ADAMTS13 LATS2 EP300 ANAPC2 SNAP29 CDK2 PABPC1 SLC19A1 JAK3 ADRA2A POLR2K CHST7 CALML3 ATG12 HSD17B7 BOLL NUP42 ILK INS SLC6A9 DMD EIF2B4 FAM153A CD226 ANG ADCY5 SLC2A5 ADRA1A CPSF2 PDE3A CCR5 HLA-F APLP1 IL7R ACOT12 TNFRSF1A FAH GNAI3 GC CBY1 CXCL12 BID ABCC2 DOLPP1 ALB AGPS IKBKE APOC3 COMT CTNNA3 HELLS ARAP1 FOXO3 ATP2C1 CHST6 ARPC3 HLA-G ARHGAP1 GALNT3 NR2F6 NR2C1 IL6 ARHGEF2 COPB1 PARD6A NPC1 ASF1A ATXN1 CYP2C19 FNTA CYP11A1 CCNB1 AKAP10 LGALS13 HBB ACOT9 NCOA1 PURA PDHA1 PIGH DUSP2 ST6GAL1 ABI1 ABCA1 GALNT11 CHST14 AFAP1L2 PLCB1 MFNG NSD1 ACTR2 EIF2B1 EGLN3 SIRT2 APP IL10 COX15 MSH4 ADCY7 ATP6AP2 SLC22A5 CNOT7 RELA ATP5F1C AKR7A2 ADRA1B ARF1 RIPK2 SYN1 CLN6 FGF20 DNASE1L3 ARIH1 CER1 CYP8B1 ALAS2 ALG12 ALDH4A1 FRAT2 AKR1C2 SLC31A1 LZTS1 ALDOA P2RY12 MALT1 RAB4A SPRR2A LATS1 CLCN3 AIFM2 PBX3 ARHGDIA CCL5 GHRL KATNB1 ALX1 DHX38 SLU7 MCM5 ACSS1 UGT1A9 ACVR2B MAPK1 IPO7 ATP2A1 KCNMB2 FOXO1 SLC2A1 CASP8AP2 LARGE1 CIRSR EIF2S2 CREBBP PCDHB11 IRAK1 UGT1A6 APOBEC3F ACTN2 POLR2E E2F1 SLC30A5 AGTR1 AZU1 ATP2A3 FUT7 FMR1 DDIT4 CYP1A2 IFNG GALNT6 GNAZ ARFRP1 ESPN MAFB GTF2E2 CPA2 PRSS3 AGRN ABCA7 GRK2 CD81 ITGA2B ACADVL POLR2D PDE6B CLDN14 HSD3B1 APAF1 GHSR BBS4 CDC14B GRM3 DSTN GRM7 PIK3R1 ERP44 CXCL10 PML IL1B FBP1 ALDH5A1 DMBT1 IL2 ITGAL CDC42BPG KHK KCNA6 CDKN2B SLC2A8 RB1 ITGB2 GALR2 JAG2 SNRPD3 ATP7B ABT1 MACROH2A2 CALCR ARFGEF1 AXIN1 CTNS B3GAT2 CXCL8 EXOSC3 CDK1 SLC16A10 MUTYH ARNT2 MSH6 POLD1 BUD31 BCL2 PDIA2 ADRB2 POLR1C BCAT2 EIF3C CACNA1C ERAP1 HPS1 HNF4A DDX39A ACTL7B ATG4D DGAT2 SCN4A MAP1S KPNB1 GEMIN6 DPM2 MTMR3 CRTAM CRNKL1 COL4A6 GAB2 EFEMP2 AP3M1 TOM1L1 CACNB1 ACADSB ANXA9 EIF4ENIF1 ADCY6 CDC7 PDSS1 GPS1 CDC40 ENTPD1 CA4 IRS1 BMF LAT2 NUFIP1 ITGA2 KRT15 POLR2H ERCC4 DHFR GTF2H1 GNG13 ADK PDE4C CD209 CACNA1G TAS2R16 ABCB11 PTH1R CAV1 EDNRA PLCG1 P4HB HDAC9 RPN2 COPB2 MCM2 ATP6V0B AFTPH MAPKAPK2 IFNA1 CA12 CDC42BPA GJA9 ASIC4 LEP TUBGCP2 PCTP OPTN ATG5 BCL3 COPS3 DHPS CHST13 ANKH NCSTN RORB FOXN3 F10 ATP12A AMY2B SLC7A10 CYP4F8 COL4A3 LRP6 ADCY9 PDE11A IFNA13 ANGPTL3 MPG NOS1AP HARS2 PTPRC AKAP5 JUN MIPEP DGKK GRK1 CSF2RB PLXNA2 ETS2 NUSAP1 CCL17 ABCA4 MYOM1 MAP3K6 CKAP5 IL17F DDX11 DDX20 AQP8 FKBP6 ACOX3 ST3GAL1 ACVRL1 PFKL SDHA CENPC GYS2 CACNG2 ARHGEF1 CD3D CAMK1G ADH5 MAPT OGA CYP17A1 APPL1 PSEN2 MAFG DICER1 IL18 DCK MCM4 ENPP1 CCDC88A MED24 BIRC5 ABCB1 MAPK10 AGXT2 BMPR2 DPM3 CLCA4 PTK2B APPL2 ATP2B1 BLK KAT2B GRIN2A FGF2 FGF17 ARHGAP35 HCK FDFT1 DPYSL5 NF1 ANGPTL4 KCNJ4 CCDC88C AP1M2 GRIK3 CDK5R1 HLA-DPA1 MAPK14 KERA HSPB1 HNF1A ADORA2A BDH2 HIPK2 ADCY2 CHIA PRKACB NCOA3 CEBPG BANF1 NOD1 GPX4 DCP2 MRE11 SERINC1 MAP3K1 CLCN1 GRIK2 BTRC NT5C NCBP2 KRAS HEXB GAS2 GTF2F1 AGTR2 CACNA1B ARF6 KLRC3 CRKL AMT ARHGEF3 IRF3 ARFIP1 HUWE1 DSP SLC22A2 RAP1A NAA16 NFKB1 IFNA14 JAK1 TNFRSF13B ANAPC5 EIF4E ELP1 ADAM9 CMPK1 ITPR3 ENPP3 CCNA1 CLEC4E C1R CASQ1 ATF3 NPTN H1-2 CDC25C GTF2F2 CCNH COPE BATF ITGA6 ATP7A PRKAR1A KIF3C LPAR6 COL11A2 NECAB3 DIO3 GLS HSPA5 MDM4 COX6A1 CD59 NAA10 NLRP3 JAK2 SULT1A1 ARPC4 TAF2 BABAM2 CENPI OSBP CCL11 DLST KIRREL2 SLC11A2 HPS4 DNMT3B CD4 NRG2 CAMK2B PI4KA DPYD ATP2A2 EDF1 P2RX7 SQSTM1 CACNA1H BDKRB2 RTP4 CCNC KLK8 DYNLL1 CENPF PEX14 PSMA3 API5 GGT1 NRG1 EIF4G2 CSF2 ENPP7 ANAPC4 DDAH2 AGXT MBTPS1 EIF4EBP1 ALG8 HMGB2 ATF4 CTBP2 ADCY4 ADAM10 LGALS3 PPME1 CHFR BLNK ADRA2B FGF5 HRAS CD2 IL13RA2 AP4M1 GIP GNAS ANAPC10 CPSF3 BCKDHA GBGT1 SUMO1 PF4 AKR1C4 CHRNB2 LHB MYO1A DEFB104B INHBA TAB3 IST1 MYBPC3 PI4K2B FBL FCGR1A ADORA2B PKHD1 GSTA3 PDGFC H2AC8 CIDEA MAPK15 CPOX NFKB2 PCK1 BMP10 ATP5MC2 POLE3 HMGB1 FCER1A CITED2 CCL8 CYSLTR1 EEA1 AIMP1 DNMT3A NME5 CSK APBA1 ABCC5 CPB1 COPA CDT1 G6PC3 GNB1 CDK5RAP2 NF2 FGG UGDH ALG1 HLA-C PLA2G2D HTR2B ATR MAN1C1 NT5C2 SNRNP40 HDAC11 NT5E GP5 BAIAP2 PPIA GAB1 PPP6R3 PDGFRA CCND2 HK1 GAPDH FOXP3 GSTZ1 ADM ETNK1 ANAPC11 CROCC DLL1 CNTN1 MAP2K1 APBB2 TAOK2 CSNK1D MAP3K7 ARHGEF4 CRH GCLC CASP3 ADRB1 KPNA4 ERCC5 AMIGO2 AKR1B10 ARID5A GATA1 MARCKS IQCB1 GNAI2 ADAP2 ACTC1 CHODL IKZF3 COX11 ERBIN ATP6V0E1 FECH ABCA6 DAPK3 BIRC3 UGT1A5 BTD NELFB CCND3 DDX3X CD55 CEP57 KRT1 PI4K2A GSN LIG4 HYAL2 PRKACG DUSP4 GLI3 PICK1 USP29 COL11A1 MAT2B CAMK2A LIMK1 CD48 IL20 NUAK2 FANCC GNB3 BLVRA CALM3 LGMN EXT2 ANOS1 FAF1 CAPNS2 NEUROG3 CDKN1B CENPA TICAM1 CFD FGD5 DDB2 ODC1 ATP1B3 AMPH ACVR1B CREB1 RPS27A PRMT8 EIF2AK4 AKR1C1 TNNC1 EGR3 ITGA1 DGKG CDK11A GNG12 INSR ETS1 ST8SIA1 POLR2L ELK1 CA14 GUCY1B1 GGT7 ANGPT2 HEXA B4GALT1 FBP2 IL2RA GOT1 IL7 CHCHD4 HLA-DRA LSM2 CARD8 CDK5 PSMA4 PIAS1 BCAR1 SLC1A6 CYP19A1 CDC5L DDC POLA1 BBC3 DIAPH2 INHA BCL6 GAD1 SNAP23 CDKN1A ELANE FOS HCRTR2 HDAC1 DNAH9 CDK4 ADRB3 CCNA2 APOBEC2 EPC1 BOC SLC1A3 CERS5 ACOX2 ECH1 BCOR CYP11B1 SUOX COQ7 ORC1 DNER BRCA1 BRAF DDX10 POMC FANCA HEBP1 BCKDHB CD24 MUC17 DMC1 CDH10 IVL CRISP1 ATP5MC1 AMOT AKAP8 MYC GFPT2 BUB1B FAAH SLC5A6 MYH10 HLA-A MYL5 ADCYAP1 ROBO2 NFIX NDUFAB1 BCL2L10 ATP1A3 ADH7 SOD1 EIF2B5 ABCB6 ERCC2 LAYN BNIP1 ARHGEF16 GAD2 PPP1CA ATM CD3G CAPN3 ECI1 GATA2 PIGC P4HA2 FADD CHMP1A CORIN GRM5 EGF CYP26A1 DTYMK B3GNT3 NPY AHR B4GALT7 MTOR FCGR2C PPP2R1A CCS PGLYRP2 PGAM1 SLC39A1 CSTF1 ATP11C CD79B CARD9 DIRAS3 ARSI ADAM23 ANAPC7 BLMH PIF1 IGF1 ORC3 GADD45A EXOSC7 CDC42EP2 CDKN2D ACOT1 EHMT1 CASP8 DERL1 GATA3 CEP290 CBR1 CYP2C9 CALM1 GFUS DRC4 CSGALNACT1 NDE1 NAP1L4 MAML3 E2F4 PAK4 GTF2B ADAM21 ATP5F1D GCK GBA2 ABCC3 CTLA4 CCL20 ITGA8 CDC20 NHEJ1 CASP1 CHPF2 FXYD3 LNPEP ATP1B2 NOL6 PRKAB1 ACP1 FUT8 DERL3 MYO1E PLA2G12A CAPN1 CXCL16 DDX21 SIRPA FGD4 PSMA2 HMGA1 BCAN HSP90AA1 ITGAV CDH4 CRLF1 COMMD7 GABRA5 CDKN2A TLR9 FADS1 FMN2 NMUR1 GNA11 ALK DES CDC42EP1 PLIN1 HDAC6 SLC16A5 PARD6B OPN1SW CCND1 GUCY2D ACADS PDC PRODH ASIC1 ATE1 PAPSS1 PDK1 ABCB8 DVL1 H1-7 PTEN PIK3CG GPX3 GSTM4 DHCR24 CHAF1A APOA4 FGF4 PRKAG3 TRPC3 PPAT PDIA3 MYO16 PIGB SLC17A3 IFNL1 CHRM4 C3 AKAP4 DAXX SIRT3 KCNE1 TGFB1 EGFR AMFR PRMT1 CD28 H2AC4 AMIGO1 ILF3 APBB1 GRB7 MUSK CCR6 CCT7 KCNMB4 ADSS2 ARAF TAB2 FGD1 POLR2I ADGRB1 AIM2 AMHR2 KCNK2 CNOT3 COL1A2 ANLN HLA-DRB1 B3GNT5 IFNB1 SLC2A4 CACNA1A ARID1A GCNT2 ACVR1 ADAT1 MAPRE1 ACTG1 BMP2 GNGT1 STIM1 CD80 RDH12 ERCC3 CAPG GAPDHS SMC3 EIF4A3 ME1 B4GALT4 COL1A1 EVL FGB RGS19 CERS1 BHMT LMO4 HOOK3 CHN2 GLYAT GYPC EXOC5 LTB4R2 CLN5 NDUFA6 OTUB2 SIRT1 MAPK11 CNTN4 CDK6 AGPAT3 INPP5K GEMIN5 RPA2 EARS2 DFFA ACSM2A HLA-DMA CCL3 NUP205 CD180 SLC28A2 IFI16 CECR2 PCSK5 BCL2L1 BNIP3 CD274 IL1A CHST2 CDH13 HDAC5 BNC1 CLTC CTNNB1 CHRNA6 CYP2A7 GNAQ PTGER4 ACTL6B GLRB SLC9A3 IL22RA2 MRPS21 DYRK2 CARTPT DYNC1I1 PEX13 GNB2 ALDH3A2 CACNA1D KCNG2 CYBB RPA1 TAS2R14 SOCS1 RHOB CCT5 MED13 RANBP1 CD1D MEA1 ANK3 GNG11 SLC12A4 AMER1 SGCD LAMA4 GNA12 LTA4H MED1 CLDN16 ARSF LIMA1 ACMSD POLR2A BTK PRKCI IKBKB CDK7 NUP133 H2AZ1 EIF2A NAP1L2 DUSP6 BRSK1 GZMB PLA2G1B ETV5 NTHL1 AGO4 FOXC1 CBL DTNBP1 CUL7 IL11 GRB2 CENPO AKT1 GPC5 B2M KCNAB2 MIA3 CPAP FEN1 IL12A COL25A1 CD27 FGF19 CALR MED16 SEC61A1 TERF2IP LCK IL12B MAL ALDH1A1 FZD1 RARA PGLYRP1 HCLS1 HIF3A GPAT4 KRT2 FARP1 IL4 EBI3 CALM2 TUBA1A PDPN CBLB GLI2 APOE CHST15 APEX1 CLN3 FBXO11 CACNA1E AP3B1 NOTCH2 GTPBP4 ATG4C ATP5IF1 ARL8B CPSF6 CDIPT CNOT10 LAMC1 G6PD BAAT APOC2 ARIH2 MRPL40 CAPN6 GABRA6 SF3A2 KLK2 ADH6 IP6K1 ATF2 PSAP GLMN ABCC6 ACSS2 ATP5F1E GABRD SHROOM2 CHIT1 PREX1 AGO3 CNDP2 ALDH9A1 CDKN1C FIGNL1 CSN2 CLDN12 F8 TRAF6 COLEC12 BMP4 ABCG2 MAPK7 EREG CSNK1A1 CCL13 CADM3 AFF2 FGF23 CABP1 LBP L1CAM SLC17A5 GLUL CD79A RIPK1 GEMIN4 SLC16A4 CDC42EP5 ORC2 AHSG CETP AP1S2 ABCA9 GPC3 CDK2AP1 CACNA1F IGFBP3 C7 BAD NPM1 FASLG ID1 ALDH6A1 STX1A DPH3 CTDP1 DLG1 CYP27A1 ARHGEF11 ANP32E KIF25 DDX19B INPP4B CD151 TBCA SLC10A2 AP2M1 ACSL6 ATF6 MEP1A COX5B DDX23 DUOX2 SLC22A8 GJB2 HAT1 EFNA3 C4A ACLY PPP1R15A HMGCS1 EEF2K AP3B2 EDA2R ESR2 SLC13A2 ESR1 CCKBR BRCA2 ADORA1 CYTH3 FPGT CD86 PYGM ISG20 ACSL1 FOLR3 HDAC7 PSMA7 GGCX ARHGAP5 AP1S1 LAMP2 NGFR GCH1 DUSP7 DEFA3 LGALS9 COL4A1 ADRA1D NAP1L1 FYN EPO GCGR PRPF8

Column: 41598_2018_25357_MOESM4_ESM.xlsx-Pathway_database-Unnamed_9
Caption: we queried the induced DE genes in the MSigDB database32. Nine of the top 1**5**  Supplementary table 5
Genes (1645): DEFB105A TICAM2 ALG1 BIRC5 SGMS1 BTG1 BAD CAMK2A CERS5 GEMIN7 CDC34 NFKBIE COL4A4 BRAF ARFGAP3 CARD11 COQ2 INTS5 APRT AFAP1L2 APPBP2 AGO4 ADIPOR1 DDC LYVE1 B3GAT3 GALK1 MAN2A1 MYL6 GAPDHS NDUFA9 ABCB1 IYD NR2E1 CCNA2 POLA1 CA3 H2AX COX18 SLC13A4 SERPINA5 CACNA1D IFNLR1 AQP7 KAT6A METAP1 MPZL2 NOD2 IDH3B CPB2 SRSF1 ABCD1 TNNI3 MAP2K3 PDHA2 PENK PDSS2 KDELR1 ANAPC10 AIFM3 HDAC10 MEFV GPS2 PLA2G1B RAD51 CA14 DLG1 CD55 CCDC88A GLE1 CAMK2D IFNB1 MYL9 GAD1 NFKBIA CYLD CAND1 ABCA5 MCM6 H2AC14 INHBB PPT1 GADD45B BRSK2 STRADA ORC2 BACE2 ARFIP2 ASIC3 MGAT4B FOXO3 CTNNA3 VEGFA PTH2R BAIAP2 AOC3 TRAF6 NT5E H2AC6 COG3 INHA CHGB GNAO1 CSGALNACT1 HTR7 CAMK1 DYNLL1 ATM COL1A2 CD2BP2 ATP6V1B1 DCC PRMT7 GMPPA IL5 PPP1CA MYC APP RAP1B SNRNP48 NFIB GRK4 INHBA ALS2 CSF3 SOCS3 PLCG1 TOP2A HPS4 ATXN1 NFKB1 SLC37A4 PSENEN NCBP1 CCND1 GTF2I COX10 SKP1 CREBBP ELL ACTN3 NCK2 ABCC6 IARS2 BHMT CDC14A DUSP5 MSH5 MYL6B GABRE COL13A1 CTPS2 POLE4 SUPT4H1 HLA-DRB1 IFNA4 PABPC3 ATXN3 ARNT DCBLD2 NF2 PRL HACL1 POLR1D HRAS CHRNA7 IL22RA2 ABCB11 ANAPC11 CD3E CDT1 IRAG1 SRGN NF1 CYP1B1 AP3B1 ANAPC2 HLA-A DVL1 GRIK4 CXCR3 POLR2L CREB1 KCNAB3 NUP210 KIF11 MYOZ2 POLR2F CALR C2 UGT1A6 USH1C ADGRB1 POLR2A GPC4 CARD9 SLC7A10 AGGF1 ALDOB CRHBP CDKN2A ADM PI4KA CDS1 CHRM1 INPPL1 AMOT CHAF1B ARHGEF12 DUSP10 CD19 CEP290 INO80 GBA2 EIF3D GEMIN6 CHRNA4 DRAP1 EXTL2 SLC5A7 MAPT PAPSS2 BBS4 CAPRIN2 CD34 PTPN6 HDAC9 PIK3R4 IL2 MED24 PPME1 ANAPC1 H1-3 AP2A1 BCAR1 MYO7A FGF18 GDNF ADRB2 HDAC7 APOA4 PECAM1 CA2 ACTL6A HNF4G EDA2R HLA-DPB1 AR BCAR3 CASP5 SUPT16H F2R ATF3 HK2 ENOX2 ALX1 TUBA1B CECR2 MXI1 AXL MYO6 RSF1 EGF ARID5B OPN4 OAZ1 BMAL1 GTF2F2 ITGAM CCR5 PIGC PEX16 HLA-G BCL2L1 MAP3K13 KATNB1 UGT1A9 HEXB ADPRM METTL1 FCER1G ACTB GLMN STT3A ARID1B AKAP9 THEM4 EFTUD2 GJD3 GFRA2 DDIT3 SGCE ELANE CLDN17 FADS1 PRKACB DDX3X GGT5 CHST15 CENPK NRSN1 GTF2H2 ABCF2 FTCD ACADM CDC42EP2 CYLC1 MPST CPLX1 EXOSC1 PDK2 ABCD2 APOL3 EPYC CCT8 CEL NTF4 IL11 TAS2R3 SF3A3 DUSP3 E2F5 ACAT1 BSND TLK1 NME1 EXTL1 SCAF11 PDE4D AKAP12 PGLYRP3 HBD COL5A2 ARG1 HSPA2 QPRT IRF7 LHCGR DFFB IRF9 FANCG ERCC5 EREG CPSF7 JAK1 CD58 KPNA1 PPP2R3B EPRS1 ASIC2 IQGAP1 CHN1 CSTF2 CKS1B MAPK14 ALDH4A1 LIG4 DNASE1L1 MDC1 ARID4A NMUR1 NDUFB6 CCL8 LIG3 EPGN NPM1 MAP3K14 CPSF3 NELFB CHODL ADRM1 KCNK3 IPO5 STMN1 ACD FGD2 EIF3A GHSR NUP153 NAA15 SLC2A2 ALDH3A2 NOCT AP1G2 NCSTN ALK DNMT3B CHST4 SUV39H1 DHRS9 NRG1 ERCC8 DEFB103A CCT6B MAPK8 CCR7 PLXNA3 ATP5F1E ADRA2B FAU CLCF1 SLC31A2 COLEC12 RTN4RL1 NRAS CRNKL1 CCL4 ANAPC4 SLC22A3 ANKRD27 PSMA1 ITGB1 MYH8 ATP7A CH25H SLC12A9 ACVRL1 PRKAB2 SI CFI P4HB ACVR2A CDK11B HMGN1 CHP2 EXOC6 GABRA6 RGR POLR2J P2RY13 LIMS1 ARHGDIB BPTF KLKB1 ATP1B4 FYN NEU3 CD247 GSS TNFRSF13C ADCY6 DIO1 BCL6 SLC30A7 MYL2 GRIK3 MAPK8IP3 AMN MAPK1 ALDH1A3 MAPK4 DHFR CRKL B3GNT8 POLR2E SDHC PDE4A CAPN9 MYO16 MRPL52 FGG IL10 TOM1L1 INCENP HMBS GPR119 SLC38A3 DUSP16 IL6 MAP3K6 MBL2 CLN5 BSCL2 CDK5R1 PTGFR ATXN10 SPRR2A SDHAF3 PDZK1 NOD1 GUCY2F CHRNB2 MOCS2 SLC10A1 NTN1 ARAP1 L1CAM GPAT4 PSEN1 AKAP3 NTHL1 CHST7 KRT4 BAX CALM2 ARPC5 SCARF1 COPE ATP2B1 CXXC1 COL4A3 NCAPH EIF3H IL27 CDKN1A IFNA1 EIF2B5 MYO1C CCT7 SEC62 ACADVL ITGA1 GNB3 CLEC7A ARHGEF11 HS3ST5 EIF2B2 NCOA1 ABI2 PRKACG CDC25C FGF3 NT5M ELP4 ID1 BCL2L2 ALOX15B DEFA4 ANXA4 CACNG3 ATP12A ABI3 KIF1B TPI1 PDIA3 EIF4E CYP27A1 LAMP3 B3GNT4 HSD3B2 AIFM2 SLC20A1 BID SLC7A5 SLC28A3 CLIP2 ATG7 AGPAT1 MCM2 IFNGR1 CSGALNACT2 IL12B PEDS1-UBE2V1 ALDH1L1 CABP2 ST6GALNAC6 RXRA MYBPC2 FGF20 TAF4 ACSS2 CACNA1S OCRL ATP6V1A FARSA AP1M1 RECQL NRCAM EIF2AK3 ABCA2 CHRM5 JUN ACOX3 CD1D ACYP1 AP1S2 CDC27 BUB3 CYCS CBLB MED17 FOXC2 DNASE2 ACOT2 KCNH1 E2F1 EVL RPA3 MUTYH RAD21 CAPNS1 AP2A2 F2 P2RY1 UGDH BLVRA CBR3 PIK3CA EXOSC5 HMGCR PEX14 GPX1 ATG5 ADCY3 NR5A1 AIRE ITGB5 ARSI PRAM1 PIGL BRD8 CD44 EIF1AX BIK KCNMB4 HUWE1 DMTN SMG5 CD3D PPIA PABPC4 PGK1 NLGN1 RUNX1 ALDH6A1 ANXA2 NAP1L3 PROC CPAP LATS1 AOC2 ARPC4 AFM IL1R1 ARCN1 RHCG COL11A2 BCKDHB ATP5F1B AKT1 MED14 FGF5 HGS HNRNPA2B1 DCT LTA F10 KRT17 COX15 BIRC3 PPP2R1B ABCA8 ARSJ LIMK2 CENPP HLA-B IP6K2 ALOX5AP GLRA1 SKI CARD16 KLRC4 B3GNT5 MTHFD1 CASP9 FOXP3 LIN7A CCND3 ALG2 KIF5A SLC33A1 CHMP6 STX1B GHRL HNF1B GNG2 FBP2 ABCC4 SPHK1 NUAK2 C4A COPB1 CDKN2D CAPZA2 AMPD2 SRD5A1 CAPN5 MRPL41 CHST1 LCMT1 ATP6V0A2 NR0B2 AFTPH EDF1 LEF1 CDC20 DHCR24 PI4KB ACOX2 ETV3 PSMA3 KIF4A DDB2 CYP11B1 CPA3 ELOVL1 CDK4 NEFL TOMM22 PIK3R1 CACNA1C SIRPB1 MAMLD1 SOCS2 ROBO1 CFL1 BBC3 SYN2 GRM6 ELOVL3 GPI CFB PAK1 SLCO2B1 SULT1A2 FEN1 JAG2 GRM4 GOT1 ETS2 GNG10 PPEF1 ANGPTL3 ATP5MC3 ELOVL5 ORC3 FGF6 GRIN2A DNAL4 DDX23 GBA3 CAV3 SLC15A1 SLC12A7 PSMB1 BMP10 DNM1 GRIN1 CRADD GRB10 FGB TXLNA PCNA PIK3C2A AGFG1 FUT8 CALM3 USP5 HLA-DMB CDC42BPB RAB14 AKR1C4 IFNAR1 PDHB PTPN1 C1S MAP3K1 PDE6B DAPK1 FANCD2 ADORA1 EIF4EBP1 CCL21 ANXA11 GALNT4 IGF1R ALDH1A1 GNB4 RELA MAGED1 TRPC4 DCK ADAMTS8 HSPB2 RNF41 KPNA5 ACTN2 ANGPTL1 LIMA1 HGSNAT ELF4 CX3CL1 NOP10 CSAD PRPF31 CHEK2 FGD6 GSK3B GALNT12 FPGT EID2 FECH ATP1A4 GTF3C4 CALML5 TUBGCP3 HMGB2 POLE3 MRPL55 SNAP29 KCNC1 AURKA GML IDH1 GSTM5 CXCR4 CDKN1B EXOSC4 GNB5 SLC22A16 PTPRH SIRT4 GRK3 CDC42 ADAM28 CLTA AIF1 CPT1A CHM C3AR1 ATF7IP PRKCZ IL31RA AKR1C1 ATP7B TESK2 C1R AHSG EDNRA MAP3K5 HTR3B EXOSC6 CDK2 PSMA4 PITPNM1 APTX AMPH ABCG1 GNG11 DMAP1 BCL10 CDH15 TFIP11 PRKAR1A SYCP3 COX11 IL1A NOTCH3 ICOSLG CST6 RAD50 ACSM3 GNAQ CAMK2B DMXL2 CLCN1 ATF5 CYTH1 SEMA3E GYS2 TNF CTDP1 ITGB3 LCK ABCB7 ECD FCSK CAPG AK5 B3GNT9 APOBEC3F APOA1 PTN ADCY5 IL17F GLRX PDCD4 UAP1 CCDC88C DAXX NRP1 BGN CBLC GZMB GRSF1 PTEN APBB2 CDH1 PGLYRP2 GRIP1 CNTNAP1 GH1 LSM1 CCNE2 PAM DDX25 EIF4G3 ARNT2 IDO2 PF4 SELENOS CENPF AXIN2 GATAD2A PEX6 GTF2E1 AKR1C3 ATP6V0E1 CFHR1 CNOT2 FARP2 FCGR1A AMFR ADAMTSL4 EP300 CXCL8 CHST8 IRS2 GGH CHMP1A PRPF6 CTNS DOCK4 BABAM2 MNAT1 NCOA4 MTRF1 CLASP1 MRPS22 BUB1B CNTN4 MYH9 PSMA2 HPGD GSR LDLRAP1 RPL13 FGF4 EIF2S3 SSB CTTN AP3S2 MAFK URI1 MTX2 MCL1 CFD ABCA7 GALR3 GNGT1 AHSA1 CYP2E1 CSNK2A1 ERCC6 ATP5PD ITPR1 ALDH2 FRAT1 SCP2 SLC16A7 UBE2E2 ANAPC5 ELMO1 M6PR NUP107 SPRR2B DPM2 TLR4 AGXT ITGB2 HSP90AA1 CEP135 IFNA16 SLC17A4 NOTCH1 GOSR1 ANG GAD2 AVPR1A PFKM RACGAP1 BPNT1 STXBP1 MYH10 CDIP1 KCNB2 FBLN1 PARD6B MAP2K1 SCUBE1 COL1A1 AMPD3 ALDH3B1 SLC2A5 APOA5 RFC2 NFATC1 IRAK2 GNB1 GNAS ACTR3 LAMC1 VPS9D1 UGT2B11 MASP1 GTF2H1 ROPN1B KCNJ5 ATP1A1 RIMS1 PAX6 PRG3 PSMA5 CADM1 PPP1CC KPNB1 MTMR14 AKT2 SPAG6 ARPC3 IMPDH2 PLCB1 E2F3 GSTA4 ITGA2B GNA12 ST3GAL2 HDAC6 ERCC1 MED12 POP7 PIGF AXIN1 HADHA CSTF1 GCLC CHRM3 ANLN MUC19 ICAM1 ATP6V0C IL20 CHAF1A SUDS3 NHP2 H1-7 HNF1A ADSL UBE2D1 FOXC1 B4GALT2 HIF1A FOS CHRM4 ADRA1B PPP1R1A PTPRC SLC1A4 PANK1 FCGR3A FANCB BDH2 BMP7 CORO1C MEF2A FES SLC1A7 BLNK RTN4 TBK1 PLA2G2A C8A NCOA6 APBA1 IL4 DUSP1 CIITA DNAI2 AMHR2 FSTL1 RBX1 AGPS CYP11B2 CD40 GNPAT AGO1 HTR2C SLC44A1 ANK1 ARPC1A CCS PSMD1 NBN NUDT4 SNRPE FURIN CASP3 BCL3 SLC9A5 GP9 CLN6 CYP26A1 PABPC1 EIF5A LPCAT4 NFE2L1 AKR7A3 FGD5 TERF2IP HYAL1 HAT1 CACNA1F BRIP1 BDNF CCL18 ACP2 APOA2 CD1E DFFA GC CDC25B NHERF4 TBCC ARR3 HDAC2 BCKDHA ANAPC7 KCNMB3 MYL3 CLP1 ACSL3 NAE1 IPO9 CEBPG CP POLR2B FZD1 IL3 ADCY4 ADAM29 ABCC5 KLHDC3 EIF4B ANP32E RB1 SFTPD ARHGDIA BNIP3L CD14 CDA AP2S1 FYB1 CCNB2 PLG EXOSC7 SCG2 EGFR AKAP1 CDK8 H2AC4 SLC29A1 PRKCA BRAP ADRB3 ARHGEF10L UGT1A1 CYP2C8 FGD1 OPA1 AGRN FH CHRNA2 KISS1R HDAC1 LRRFIP1 PCSK9 ST8SIA3 F11 ABL1 APOBEC3G ATP6V1C1 CGN LAX1 PIAS3 BAG4 PDE1A ATP1B3 CHIT1 AKR1A1 ADRA2A PPCDC SKIL ARF6 GALNT7 SCN4A GHRH E2F2 GRIA3 CBS HNRNPL OR10A3 POLD2 PGD EFNA4 SLC13A2 DPM3 PDE3B CYP19A1 MAPK3 ADORA2B CDK7 GFI1B CASP1 AP3S1 IFNL1 IGF1 LMAN1 CDC42EP4 GRIN2B PLAAT3 GRK1 CD24 GTF2F1 PCMT1 ARHGAP10 PFKFB1 LYN PRKAR1B CERS6 AGPAT4 HAO2 APH1B CDK6 MARS2 PAK6 SLC27A5 PRIM1 ECHS1 HSD3B1 SUCLA2 ALDH1B1 COPB2 DDX17 CNTROB CDH11 RPAIN CHRDL1 CDKN2C GUCY2C ID2 ALDOC OPRK1 GGT6 HDC DNAJB6 NOTCH4 PCDHB13 LGALS7 PLA2G4C APC CARD8 CCT6A AKR7A2 CDC45 POLR2K ALAD ATF6 SLC22A4 ANK3 IL18 CDKN1C BMP5 COX7A1 APOL1 APOC3 MCAT COPA GUK1 CXCR6 MAP2K2 MCM10 APEX1 ORC4 CACNA1H ANXA9 CBL GLS2 FPR1 ECSIT B4GALNT2 PANX1 CCNB1 OGG1 KAT5 SLC23A1 KIRREL3 PCSK7 SLC30A5 GEMIN4 HNRNPDL GLRX2 LIPE IL6R ARHGEF17 CASP6 CLCN2 CLDN15 ATP5MC1 CDON CCL17 CUL1 CPQ GCK TAB3 NOTCH2 IRF3 ITGA9 POLA2 KIF2A IGFBP4 CREBZF POLR2C DUSP7 ARSG CLDN14 CYP2A6 GRK2 RAB5A COL12A1 FNTB PLAT ARPC2 CPOX CLN3 DES DMPK LAT2 FLNA IL2RA CSNK1E SULT1B1 SEC61A2 IKBKG BET1 ADRA1D DARS2 MAP3K7 OXER1 BTC TXNDC2 BCL2 SUPT7L COL4A2 SCAP ABCB4 ST6GAL2 CDC25A MYBPH GABRB1 TLR3 TAS2R16 FAS IRAK1 GSN MACROH2A1 HOXB1 GNG12 HIRIP3 HJV ADH7 FGF23 ENPP1 EHMT1 SLC2A8 KRAS NADSYN1 ADH4 GPC6 CA5A STX5 TAOK2 BRCC3 CARTPT ADORA3 ACVR1B CHST11 DDX43 AK1 ARL4D EPM2A DBNL HLA-F CCND2 MDFI MED26 ATG4D BRS3 CACNA1G CDK5RAP2 ATP5F1D RRP9 HADH MBD4 UPK1B INSR ADAMTS1 GJB1 DLK1 FGF22 ARIH1 SLCO1A2 EIF4G1 FGF2 GEMIN2 ENPP3 APOE POLR3C ACTG1 F12 MGAM ARHGAP5 RHEB PTCH1 IPCEF1 NTNG2 HMGCS2 CUZD1 MAPRE1 CSTF3 PDIA4 CLOCK CYP3A4 GALR2 NR3C1 GMNN CENPE GNA13 ATP2B3 ICA1 CIDEB SPTA1 BAAT ADORA2A SNAP25 ATP6V1B2 ALG13 ENPP7 LASP1 TJP1 CPA1 BMP2 MRI1 DPYS ARRB1 BCR AQP9 SET C4BPA COPG1 DUSP22 ADH6 GRB2 ADCY7 MAGEE1 PIGV S100A2 CALCA GTF2H3 AIFM1 DGUOK SLC16A6 NLRP2 LPL TNFRSF1B NUP188 HSD3B7 SLC17A6 CSF2RB GLCE DLL3 EDA SOD1 C5 IFNA14 TGFB2 HSD17B7 F9 AMT PLA2G2E VPS37B ACTN4 MBNL1 POLB ENO1 CDKN2B CDC16 EEA1 HSPG2 LPIN2 ADCY8 ABCC3 CD28 IL15RA CD276 PYCR1 DGKH DPYSL5 PLCE1 EBI3 ATP6AP1 EIF2AK2 HOOK3 B4GALT6 MSH2 KCNA3 HPRT1 BRCA2 SMAD3 CERK CNOT8 CDC42BPA IL2RB GCNT3 RTP3 MAPK11 ERCC4 CIDEA CDK2AP1 GPAA1 ATRX CD81 GNAT3 NCOA2 AMH EIF2AK4 PITPNA MCM3 HLA-DPA1 MAPKAPK3 POLL SLC22A1 PKHD1 LUM MT3 CHPT1 SLIT2 ATP5PB PURB PGM1 JAK3 SCN4B CTLA4 CSK ERCC3 CHST2 ATP2C1 SLC1A1 MLEC CD2AP IL12A BCAN ACVR1C B4GALT1 DICER1 CSNK1D NR5A2 TOPBP1 ACVR2B SLC18A3 ALDH5A1 RPA1 CHUK IFNG CANT1 CHRM2 AMACR HLA-DRA GRP CNOT4 CRTC1 CSF1R KCNJ12 LAMB1 ELK1 BTRC DLST GIPR ATP2A2 CYP39A1 COX6B1 RHOB PIK3R2 ANGPTL4 JAK2 SLC39A10 RANGAP1 FOXO4 PPP2CB CACNB2 COL3A1 CS HLA-DQA1 IRS1 SLC6A15 LDLR DNM2 CCL15 B3GALNT1 PRAF2 PPP2CA EZR NAP1L2 ADAM9 ANXA1 RPS27A CLASP2 LMAN2L GCHFR HBA1 KCNA7 CHEK1 INPP5A PTK6 ARAP2 MMP11 EIF2B1 LDHC AKAP7 TRPC3 CHRNB3 CDK1 CHERP ACOT12 GLA MCM5
